Paper: PMC6422491
Gene lists read by software from the paper's tables and supplementary files (Rummagene). Names were converted to human gene symbols, whatever the organism studied; row order is not kept.

Column: elife-43983-fig1-data1.xlsx-Figure_1-Rivera-Serrano_EE_González-López_O_Das_A_and_Lemon_SM_-_HAV_and_eHAV_entry_eLife_43983
Caption: bar, 10 µm. For numeric data plotted in graphs associated with this figure, see **Figure 1—source data 1**  Source data corresponding to Figure 1
Genes (21): AP2M1, ARF6, CAV1, CLTC, DNM2, FLOT1, ICAM1, ITGA1, ITGA2, ITGA3, ITGA4, ITGA5, ITGA6, ITGA7, ITGA8, ITGA9, ITGAV, ITGB1, ITGB3, TSPAN8, VCAM1
